Paper: PMC13724621
Source: Rummagene, which extracts columns of genes from supplementary tables. Genes are given as human symbols even where the study used another organism, and not in the table's order.

Column: Table1.docx-0-Target_protein_pg_ml
Genes (8): CCL17, CCL18, CCL22, CXCL10, CXCL9, IL10, IL6, MMP9
